Source: Rummagene, which extracts columns of genes from supplementary tables. Genes are given as human symbols even where the study used another organism, and not in the table's order.

Genes (14): ADAMTS5, AGRN, CD63, CD9, GOLGA2, MMP13, NGF, NT5E, TGFBI, TGFBR2, TIMP1, TIMP2, TIMP3, TSG101
Column: JEV2-10-e12160-s001.docx-0-Antibody
Caption: USA. The information of the antibodies used in this study was listed in Table **S1**  Supporting information  Click here for additional data file

Paper: PMC8559985
